Paper: PMC11521025
Gene lists read by software from the paper's tables and supplementary files (Rummagene). Names were converted to human gene symbols, whatever the organism studied; row order is not kept.

Column: v1.xml-Table_1-Name_of_antigen
Genes (7): CD4, CD44, CD8A, IL17A, IL4, IL5, PTPRC
